Gene lists read by software from the paper's tables and supplementary files (Rummagene). Names were converted to human gene symbols, whatever the organism studied; row order is not kept.

Genes (6): ANKRD22 IGF2BP3 INPP4B KYNU MET TOP2A
Column: ijbsv15p2282.nxml--Gene_symbol
Caption: we applied LASSO Cox regression model in 181 cases from TCGA test series (Figure S**2**)  mRNAs significantly associated with the overall survival in the test series patients (N=181)KYNUMETINPP4BIGF2BP3ANKRD22TOP2A

Paper: PMC6775308
